Paper: PMC10222161
Gene lists read by software from the paper's tables and supplementary files (Rummagene). Names were converted to human gene symbols, whatever the organism studied; row order is not kept.

Column: tropicalmed-08-00284.nxml--Cytokine; tropicalmed-08-00284.nxml--Correlations_among_Immune_Mediators_in_Acute_ZIKV_Subjects_n_70
Caption: 0.40, p < 0.001; and IL-5 and IL-21 (rs = 0.27, p = 0.026) (**Table 7**)  Correlations among cytokine levels in acute sera from RT-PCR-confirmed ZIKV casesrs95% CIp-Value aIFN-γIL-4IL-5IL-6IL-10IL-21CXCL10
Genes (5): CXCL10, IL10, IL4, IL5, IL6
